Source: Rummagene, which extracts columns of genes from supplementary tables. Genes are given as human symbols even where the study used another organism, and not in the table's order.

Genes (10): BCL2, DDIT4, ELL2, FAM107B, HR, IDI1, PDE4B, RGS2, TUBA4A, ZNF331
Column: medi-102-e35192.nxml--Variables
Caption: were screened out (Fig. 3B). Moreover, 2 hub genes, namely family with sequence similarity **1**  The univariate and multivariate cox regression analysisHRLowerIDI1FAM107BRGS2ZNF331PDE4BTUBA4AELL2DDIT4BCL2

Paper: PMC10589543
